Paper: PMC10150242 (part 3 of 6)
Source: Rummagene, which extracts columns of genes from supplementary tables. Genes are given as human symbols even where the study used another organism, and not in the table's order.

Column: mcr-22-0635_supplementary_table_s3_suppst3.xlsx-X2B_raw_data-Gene_names
Caption: Proteomics MeT5A isogenics and MPM cell lines  Click here for additional data file
Genes (1919): LSM4 NUDCD2 DECR1 EIF3I NIT1 ABHD10 RANBP1 DBI TOP1 LPP UBA2 UFC1 C8orf82 AGPS THUMPD1 SF3B2 RPL34 PSMD8 GRWD1 RBM14 CD109 SART1 GTPBP1 SPTAN1 TMEM230 PDCD10 PVR COPS7B SRSF9 SCRIB PSMB8 RPS3 PSMA1 MTHFD1 CARS1 GAPDH PRDX3 DDX5 CCT3 MRPS23 PDIA4 TMEM43 YARS1 SLC2A1 CAPN2 BASP1 COPG1 PRRC1 NXN FANCI SYPL1 PDS5B PDIA6 SLC25A10 DTYMK COPA ALDH2 UROD RIF1 GSTK1 CYC1 COL1A1 AIFM1 NUDT5 DNM2 MMP14 NIPSNAP2 TNS3 PRKDC MT-CO2 UBE2T NAT10 CSTB UBL4A SND1 WDR43 NMT1 BUD31 SNRPD2 NDUFV2 RPL21 LIMCH1 COLGALT1 MACF1 IMP3 CSDE1 ZRANB3 NUTF2 LARP4 CHORDC1 HNRNPD HNRNPU ETF1 ASS1 ATXN2L NRBP1 ACO1 P4HA1 HNRNPDL DNAJB11 DKC1 MRPL11 RIN1 MYO1D MATR3 FLOT2 DNAJC13 RNH1 EMC6 SLC25A6 ATP5MK DNAJB1 GOT2 YTHDF3 CDK4 GBP7 LGALS3 CNN3 DDX6 TPM3 XRN1 IGF2BP2 LLGL1 ABCE1 HNRNPR PSMA2 SPCS2 SRI CYCS APOL2 PDCD5 RPL3 NAGK PPME1 PRPSAP2 TMEM109 SFRP1 BANF1 VKORC1 NDUFA8 MYG1 EWSR1 ATG3 PNPLA7 SYMPK MRPL2 BAG6 MAP7D1 OSTC DSTN MT-ATP6 MPST LYPLA1 QDPR NASP PSME3 NOL11 MRPL19 TXNDC5 RDX MAT2B VDAC1 TMEM126A DDX39A ADH5 KRT10 PABPC1 PSMC4 DARS1 GTPBP4 RPS27L ECHS1 DIMT1 SF3B6 ABCG2 TAF4 EIF4E PSPC1 EIF3A HYOU1 SNRNP200 KGD4 SEC23IP SAR1A ANXA10 CIRBP KTN1 LACTB2 CPS1 CHMP6 MTA2 LSM3 CAND1 ELOC IER3IP1 PSMB6 GAMT ETHE1 TBCA PSMD3 IAH1 BLVRB SEPHS1 HSP90AB1 PPIE NDUFS1 EMD BAX SHMT1 CYRIB SLC25A1 UQCRC2 GMPPB HIP1R PDLIM7 CCAR2 DCTPP1 COPE FLT1 NDUFA12 TUBB4B PFDN6 AHCTF1 CCT7 COX7A2L NIP7 LAMTOR2 SNRPC UBE2I CCT8 RPS13 SOD2 CAND2 OXA1L PTGR1 PPAT NCBP1 UBE2M DDX21 RUVBL2 SCYL2 CAPZA1 DHX9 RPS5 PSMC3 SF3A1 RALA TMED4 ARPC2 SMCHD1 ALB H1-10 PTK7 ATP5ME FAU TMSB10 PHPT1 PARP1 RPS4X MVP VPS28 RPS25 EDC4 SRP72 SUPT16H PHF5A NEK9 NPLOC4 XPO7 SMC4 FARSA DYNLL1 ASNS BCL2L1 RPL35A UBE2C RAB34 RAD50 SRSF3 SLIRP OSTF1 CHD4 TXN PHLDB1 SDHB CORO1C PICALM EXOSC2 NUP188 PPP1CA SNRPE VAT1 LYRM4 NUDC PRDX2 OGDH NDUFB3 GFPT1 MTHFD1L TXNL1 EEF2 KRT7 HSPD1 AP3B1 MCTS1 GMPPA DPCD ACIN1 HDHD5 IDH1 WDR5 ESD PABPN1 CCT6A TBCD ALDOA ABHD14B FNTA S100A16 PRDX4 RRP1B RAD23B C1QBP CFL1 XPOT GNB1 MLEC PTGES NDUFB1 NSFL1C RRP12 NHERF1 RAB8B CBX1 RPS15A NOP2 SMC2 EIF4A1 THEM6 ATXN10 AP2A1 FERRY3 PNN PRMT1 ANKHD1 ECE1 LMNB2 DDOST UBA1 SEC23A HAGH PFDN1 EEF1A2 RAVER1 TK1 KPNA4 PURB OCIAD1 RPL32 PTGES2 GTF2A2 DDX24 UQCR10 SCAMP2 INCENP TXLNA BAG2 TALDO1 TUBB NUP98 HP1BP3 TMX1 PTPN1 SUB1 BRIX1 RPP30 VBP1 CTNNB1 RPS2 CAB39 C11orf98 HDLBP PUF60 CBX5 SERPINH1 NUP93 CDK5 RPS4Y2 LAMC1 SUMF2 NCAPG UGDH SNRPA CBX3 PDHA1 AP2M1 VCL CBR1 UBE2K NIPSNAP3A TNPO1 PSMD6 TUSC2 NUP214 KMT2A CNP RBM8A MPRIP GINS4 POGZ RPL10 FARSB HIKESHI THRAP3 ANXA1 VPS25 AK1 MRPL23 CLTC PCBD1 CIMIP2C CHERP ACTB MPG OGFR TIMM13 DNPEP MAFF PPP1R7 NPM3 HSPA9 ELOVL1 SON UQCRC1 AHNAK2 REEP5 PLEC HINT1 INPPL1 LDHA NDUFA3 ACOT7 PTRH2 OTUB1 DCTD DNAJC8 DNAJA1 EZR COX6C CAPZB PRPF8 APOBEC3G NDUFAF3 FAM162A TMED2 PFN1 MRE11 UGGT1 CCT2 DBN1 MRTO4 RSL1D1 LMNB1 RTCB H1-5 ETFB DEK PCMT1 SMARCC2 HK2 ATP5PD PAICS PCLAF RPS28 TRAPPC5 AKAP17A TP53RK RARS1 YKT6 PLPBP HTRA1 REXO2 NUP88 TEX10 HIGD1A ARCN1 DDAH1 ZC3H11A RAN RFC4 EIF4A2 AP3S1 PPP1R13L NTPCR SLTM GUK1 ACTBL2 RPL19 GOT1 PA2G4 NUP155 ROCK2 NDUFB9 ARPC1B HK1 PABPC3 LDHB CSPG4 NME3 UBXN1 NUCLEOLIN CS FN1 NOP56 CAPNS1 EXOSC9 SDC1 HSPH1 GLS COX20 UGP2 PARG UPF1 EMC2 HADHA INF2 SSRP1 TRMT112 DLGAP5 URB2 CUTA IK RHEB GTF2F2 RAB7A AARS1 TXNDC17 VASP NT5C2 PTMA DYNC1H1 CRAT ADISSP PPP2R5D RRAS2 TRIM28 FHL2 RACK1 SEC61B RPL18A EIF2B5 PSMA6 SUCLG2 CDC42 CTSZ SRPRB ADSL ILF3 PFN2 H1-4 GLOD4 MRPL13 EIF2B1 CD2AP USP10 PSMG3 MRPL43 PTK2 ARPC5L DIABLO IQGAP2 NIF3L1 EXOC6B MYO1C GUCY2F MRPS35 CANX UQCRQ NR2C2AP PRKAR2A TMEM70 PWP2 EIF3M COPS3 ACAT2 PAN3 HSPA5 RPL18 GPX1 TIMCC CPSF3 RPL26L1 MRPL14 UACA GPC1 CTNNA1 ZYX NUP153 POP1 MRPS5 KPNB1 SRSF6 TPGS1 CMPK1 RPL11 SNRPD3 CLUH SKIC8 ACTG1 MRPL16 MRI1 KATNAL2 SNX24 GABARAPL2 SNX6 KRT1 MOGS RPS23 NANS HEATR1 STUB1 MRPS14 BICD2 CD44 CCDC124 PLGRKT MRPS12 DPYSL2 SMIM20 GCLM FUBP1 GANAB CCN1 CHCHD3 ARAP1 STMN1 TAGLN HSPE1 VTA1 MYH14 ERP44 NDUFA7 UBE4A NDUFS8 RBX1 TRA2B POP7 AHCY ACTL6A RNF20 LEMD2 AP1S1 TSFM FLII SERPINE1 TMPO FLNA TRIP13 COXFA4 CAPZA2 SPAG9 NGDN EPN3 PALM2AKAP2 HMGCL HSD17B4 MRPL58 CRYZ TP53BP1 CAV1 ATP5PO MRPS18A PMPCA AHNAK AIMP2 ELP1 TOP2B RAI14 RCC2 EIF4H HSDL2 MAP2K2 CPNE1 ACTR2 BTF3 EPS8L2 PFDN2 ECH1 ARL1 PLIN3 NUP210 VAMP8 NAPA YWHAB PNPT1 MAP1B CDC37 STX12 MYADM APOE MELTF MKKS SSBP1 UFD1 FKBP2 CAPN1 GSTM3 PSMD12 DLST MRPS24 PDCD2L GMPR2 GSDMD AKR1B10 AP2B1 PXDN CISD2 KHSRP PDLIM1 IQGAP1 LSM5 MTHFD2 QNG1 BLMH COL4A2 NDUFS7 ABCF1 SSB PGK1 CAP1 ARF5 POR SMC3 SRRT ADSS2 TPM4 MIF RHOA FHL1 UBR4 COPG2 MGST1 GNAS RPL13 APOB IPO9 POLR2G SYNGR1 RPL12 CHMP4B RAB18 RPRD1B EXOC4 MRPL27 VAPA HMOX2 GPI TMEM65 LIG1 MRPL49 LMAN1 RPS9 HSP90B1 DNAAF5 SAMM50 TYMS YWHAZ MT-ATP8 DDX54 PSMB5 RPS11 TIMM44 GRHPR MAOA FGF2 FASN LARS1 PRDX5 CHMP5 SLC35A4 GSN OGT CDC42BPA ABCF2 ALDH1A3 MRPL53 BZW1 MYBBP1A MECP2 STMN2 DCTN3 SCP2 VAMP7 AK4 EMC4 PAFAH1B3 DUT APEH DUSP23 FAHD1 MCM6 H3-7 TMCO1 NUDT16L1 HGS MRPL22 PSMD11 DDX27 PELP1 LYPLAL1 SBDS RFC2 DUSP3 NAP1L1 MRPL38 PSMD13 MYL6 ACP1 CALD1 KDM1A ALDH7A1 PSIP1 MYO1E PMPCB RAB3GAP1 PRPF3 IPO11 SUPT6H CYB5A PSMG1 CLIC1 RAB21 TUBB3 TPT1 DNAH5 COX5A SAFB NIBAN2 SRM MRPL17 SF3B3 CNPY2 CLIC3 HIPK4 KPNA2 DDX42 IFT27 HNRNPL LMO7 GRB2 ESYT1 CLIC4 LONP1 IGF2BP3 CISD1 VPS35 H4C1 EDF1 ATP5MG MAP2K1 EIF3K TRAPPC3 MSH6 ACSF2 COIL MAPRE1 MESD ARPC3 POLR2C ZNRD2 ARHGDIA PRKRA EIF3L HPRT1 MAP4 CASP3 PSPH OSBPL8 POFUT2 TMOD3 GTPBP10 RPL7L1 RPL9 PDIA3 LIMA1 ENY2 ANP32B SNRPA1 RANGAP1 VIM UBE2O WARS1 HNRNPUL1 RPS14 RPS15 NCKAP1 CTNNBL1 FBL FEN1 TRAPPC6B RFC1 FANCD2 RUVBL1 MYCBP COMMD9 TOMM22 NDUFA6 SYNE2 PTTG1IP SLC1A5 PYGB DRG1 MYH10 WDR82 RAE1 LASP1 RAB24 SNRPB2 RPL6 RPL24 PLVAP GLTP ISG15 MDH2 THOP1 BCAT2 JPT1 NQO2 RPS7 VKORC1L1 COX5B PPP1CC EIF4A3 ACLY CBR3 EFHD2 AK3 ZC3H14 ABCD3 CHRAC1 TAGLN3 TAF15 DNAJC9 CNBP ATP5MF PRPS1 ADD1 ANXA7 CTNND1 G6PD MRPL41 MSN RACGAP1 EIF3B SEC11A PSMC1 ITPRIPL1 DST FERMT2 ITGA5 RO60 ELMOD2 NPC2 SF3A3 IMMT ZNF706 PSMC5 SYNCRIP FAF2 SMC1A PPP2R1A KIF11 TSNAX GSTP1 RPL27 TTC1 CIAPIN1 ATP1B3 TOMM20 DHX16 PPA1 TOR1AIP2 EIF4G1 EIF4G2 TFRC PEPD RPL4 SRRM2 NDUFA2 NOC3L OPA1 PITPNB COPB2 CTTN PBK XPO6 TIMM9 COMT FIS1 SMARCA4 NDUFA11 RAB35 HNRNPA2B1 PSMD4 PSMD1 ATP5F1C IDH3B PTPN12 MRPL18 FH S100A11 SNRNP70 HMBS TSEN34 PGP MCM4 ILF2 CPSF1 TOMM40 ITGB4 TAGLN2 KARS1 TRMT61A RRBP1 APEX1 PRRC2C STOML2 PSAP ANP32E RPL23A PLS3 S100A10 HIBADH TXNDC12 CENPF GSTO1 RPN1 CAPG ELAVL1 ADAR TUBB4A TIMM8B AP1B1 PDCD6IP UBAP2L DPYSL3 MCM2 PSMB7 HNRNPC PSAT1 UBAP2 CBFB TOMM34 MRPL21 PDXK LAMA5 COQ7 PFKL ENO1 RANBP2 HLTF MCRIP2 DYNLL2 ANXA4 PFKM HSPA4 PCM1 QSOX2 DDX3Y STT3A TPI1 EPRS1 PRPF40A TBL3 IPO7 TNFAIP2 SDC4 GATD3 YWHAE CCDC91 IPO5 SUPT5H PGD ITGB6 PFKP ANXA3 MYDGF RPN2 FSCN1 XTBD1 IARS1 EPHX1 SEC63 SERPINB6 FLYWCH2 LRRFIP1 PSMD9 CARM1 MRPL10 RRM1 DERA ENAH EXOSC8 HMGB3 POLR2B TPRKB CCT5 PYCR3 SRP19 MBD3 PXMP2 ACAA2 CHTOP TBCB RPL35 SART3 LMAN2 PPIF SRSF2 RPL5 CCT4 HNRNPF GCN1 ASCC1 EXOSC5 USP39 DDX17 NUP205 NSF TUBB8 UXT CACYBP ANP32A USP5 ALYREF COPS2 RPL7A MRPL48 ITPA OGA KRT2 MRPL40 NUMA1 MRPS10 BID PSMF1 VARS1 TCOF1 PSMB2 RTN4 XRCC6 SLC25A5 RDH13 REEP6 SPCS3 SEC24C TSN GART GMFB MDK VPS29 RPL30 DYNLT1 TRIM23 HSPA8 NAXE ACTR3 ELAC2 ACADM RAB5C SRP68 CAPRIN1 TOR1AIP1 NDUFS6 NDUFA13 NOSIP CNN2 PHB2 MRPL34 SNU13 SRSF7 PSMD14 UQCC3 COPS6 HDGFL2 CTSB SERPINB9 SCRN1 SNRPD1 RBIS PRPF19 THBS1 ACAT1 ACYP1 ATP5F1A TPD52 ARF6 MTHFS RAB39A AAMDC GPX4 STOM RPL28 AIMP1 PYGL UBA6 RNF214 DNPH1 PPP5C FBXO2 IDH3A NDUFS3 VDAC3 CROCC OLA1 MEST L2HGDH NAA15 EIF3J ARL8B AP3D1 CENPV ZBTB7C RFC5 KRT9 SNAP29 C19orf53 CZIB PRPF6 NUBP2 BCCIP PAFAH1B2 PRKCSH TUBB6 PSMD7 VCP SARNP TKT XRN2 MCM3 CDK2 H2AC21 DDX1 RTRAF SNRPF ERGIC1 LYRM7 CKB MDC1 ELMOD1 P4HB EMC1 MMAB DHCR7 AXL BRK1 MRPL44 RNPEP UMPS PRKAR1A CLNS1A PLP2 FBLL1 SEC62 RBM3 TOP2A HNRNPA3 MRPS28 SFN IDE PYCR1 AASDHPPT DKK1 TPM1 H1-3 FCGR1A AHSA1 LAS1L NDUFA9 HINT2 PGM2 ETFA PDPR PCBP1 PYCR2 HSD17B12 TMEM263 MARCKSL1 TIPRL LSM12 RAB13 PLOD1 DNAJA3 NDRG1 TPP2 PSMD2 GDI2 EIF2S1 GLRX3 ALDH1B1 SLC3A2 LRP1 DBNL RALB LAMP2 ERO1A MTFP1 TARS1 PRDX6 B2M TTI1 XRCC5 CRK CD9 SFPQ CTSA SRP14 AP1G1 ACADVL STAU1 TTC9C EEF1D TRAP1 GTF2I AKAP12 SLC16A3 POLD1 ARF4 RPA3 AFG2A RPL29 KIF5B MYO1B PPP1R12A DSG2 MIX23 RPL8 SURF4 EIF5B RRP9 ZDHHC7 SF1 CNOT9 UBE2V2 PPIL1 PKM DDAH2 TMTC3 FTL EIF3D C12orf57 MRPS27 MANF TPX2 RPRD2 CTPS1 SSR4 EPPK1 YWHAQ GBE1 PSME2 UCHL1 HNRNPM MRPL32 ALDH16A1 SDCBP AKR1B1 POLR2H KIF15 POFUT1 ITGB1 MRPS6 IRF3 LAP3 NDUFB10 NOP58 CKAP5 OSBPL9 TRIM4 DAP3 TBL2 SQSTM1 HMGA1 AKR7A2 VDAC2 HNRNPAB WDR1 TPD52L2 PTRHD1 BSG ANLN APOO HADHB TMED5 GPS1 AK2 GNL3 MRPL46 RAB3B THNSL2 PSMA3 RPL38 LIMS1 SCO1 FAM50A POLE4 MACROH2A1 RPS20 TAX1BP3 RPS19 COX6B1 NOP16 EXOSC10 CMSS1 PDCD6 PHB1 RPLP2 SUGT1 SEC61G PSME1 LSM2 TUFM SRP9 ICAM1 EEF1G METTL1 SH3BGRL3 CD59 PEA15 EIF4B RPS18 PITRM1 RPL10A FTSJ3 YWHAG GRPEL1 ATIC PDHB RBP4 SEC22B EEF1B2 LIN7C SLC39A7 LAMTOR4 CFL2 PIN1 ADRM1 FKBP3 CDCP1 PTGES3 PSMC6 ACOT13 MRPS16 PSMB4 XPO5 THOC2 CKAP4 DDX39B IVD NOL3 FKBP10 DAZAP1 LETM1 SEC13 MSH2 MBOAT7 GNG12 TRNT1 RSU1 EIF3E PCBP2 ATP5F1B ATP6V1G1 SCCPDH LMNA ZNF326 WDR77 PSMB1 SMS FAHD2A SLC25A3 PCK2 MGST3 GAA PODXL PGLS RPP14 LAMP1 ATP6V1E1 TMEM256 TTN MAT2A GET3 GATD1 RPLP1 DLD EIF6 PDAP1 U2AF2 GGT5 MRPL4 HSP90AA1 DDX47 XRCC1 ATP5MF-PTCD1 ALCAM NONO LRRC59 SORD ROMO1 MTREX MRPS11 PLOD2 BZW2 EML4 ALDOC CPPED1 DCUN1D1 RPL27A SEC24B DDX50 NNMT SNX12 NXF1 SF3B1 NDUFB4 CYGB PGAM1 CAVIN1 RTN3 CSRP1 FAH PPM1G RAB8A MED1 DDX10 FUS MRPL20 GLO1 KPNA1 DDB1 CKAP2 NIT2 PDCL3 SPR PRPF38A TXNRD1 HMGB2 RPL23 EIF2S2 RAB1A PHGDH SERBP1 ZW10 DDX3X COPS4 APRT SYNE1 NARS1 SOD1 PDLIM2 CCDC9 EGFR CAST NTMT1 SHMT2 TCP1 FKBP4 NSUN2 EIF3G IL18 ERP29 LGALS1 GNPNAT1 ERH YWHAH ANKFY1 STRAP MAP1S UAP1 LIG3 CRKL GSS PAPSS2 SUPT4H1 RBM25 PCID2 PSMA5 NAMPT RBM39 COL12A1 MAPK1 WDHD1 TSPAN10 PIN4 TMEM33 MRPL3 U2SURP RPS6 CHAMP1 TUBGCP2 AIP MRPL15 IARS2 ATP5PB TGFB1I1 MROH1 PARP6 DNAJC7 RPA1 PSMA4 UBA3 RPL36 KHDRBS1 PLOD3 STIP1 MRPL9 COL6A1 TMED9 COPZ1 DPP3 PGRMC1 CSE1L ACTN4 PPP1CB DPP9 RAB10 DDX46 EFTUD2 DCBLD2 GFM1 GIGYF2 DNAJA2 PGRMC2 INA NCAPD2 PPID GEMIN5 BIN3 FHOD1 RAB14 ARFGAP1 COX4I1 APMAP SRSF1 DNAH1 G3BP1 RAB5B PABPC4 PTBP1 SF3B5 TFAM RPS24 RELCH NDUFB6 DYNC1I2 DDX18 RPL15 SEC31A DCXR HACD3 CNPY3 ACTN1 EXOSC3 CNOT1 MYOF SRA1 FASTKD4 RPS12 ITGAV TMEM11 FN3KRP TIMM50 TLN1 SGTA FLNC ITGA3 LARP1 PTMS ARL8A NPEPPS MMUT USO1 MMS22L ACSL3 EXOSC1 GSR HSPB1 TWF2 PPP6R3 PFAS RPS27 RRAS NQO1 TPR MRPS7 POLR2E UBL5 CPSF6 PNP G3BP2 EEA1 TASOR2 SLC25A11 BCAR1 DAD1 NAA25 EXOSC4 PFDN5 IPO4 PPP6C GALK1 RPL31 H1-2 NELFB LRRC47 THBD MRPL28 MRPS34 BCAP31 MKI67 SERPINB1 DCTN2 S100A6 PAXX GGCT OAT PARVA RPS21 MTX1 MCAM RFTN1 PRMT5 COTL1 FLOT1 HNRNPK NDUFA5 HSD17B10 CDC5L PARK7 DHX15 IMPDH2 NUBPL SUCLG1 SLC25A24 GMPS PAFAH1B1 ACOT9 BCL2L13 PCNP PPIH HDDC3 IMPA1 PLCG1 CALR COPS8 MYH9 PDS5A PEBP1 RHOG DLAT TARDBP SSR1 ABHD12 UQCRB HCFC1 PPIA RPS29 ADK CLTA HMMR SFXN1 FKBP15 CDKN2A NAA50 HUWE1 DDX23 DIAPH1 DRAP1 CTSD SSR3 HSPBP1 PSMC2 WNK1 DHPS TCERG1 RALY CISD3 DRG2 PDXP VAPB PRPS2 DPM1 ATP5F1D ANXA5 ATP1A1 PGAM5 RRM2 FLNB ELOB PBDC1 ITGA11 KLC1 WASHC5 NUDT21 TCHH GYS1 SERPINA7 RPS8 PSMG2 TACO1 CRIP2 HDGF ITPR3 SAP18 TES PRAF2 AKR1A1 ANXA6 FBLN2 SNX3 DNM1L SLC25A13 FKBP5 BAD HM13 H1-0 LRPPRC NUDT1 PEX11B EMG1 BCAM RPL7 CYB5R3 RPL22 HNRNPA0 TMED10 NEDD4 FTH1 IGF2R RCC1 BUB3 ARHGEF2 MRPS2 PEDS1 SAE1 MARCKS PCNA RDH11 CEP250 EMC8 XPO1 NME1 KRT18 MAD2L1 SRP54 PRDX1 CHMP4A NIPSNAP1 EIF3F MTPN PAWR KRT8 DHX30 SPTBN1 ALDH18A1 TGM2 DPY30 BCLAF1 CMC1 EXOSC6 USP14 TIGAR RNF114 MDH1 RBM12 EIF3H BLVRA MLC1 PSMB3 FKBP11 ITGAM PTPRF NPM1 SEC24A CLEC3B DARS2 PDLIM5 TJP2 MCM7 DLG1 DNAJC19 BROX LAMTOR1 ARPC5 ARL3 COPB1 HADH BPNT1 GDI1 TNPO3 CLTB HNRNPH3 ATG7 RPL14 PPIB CAD MTAP SDHA ACO2 IDH2 UQCC1 MCM5 EPHA2 RPS3A XPNPEP1 PSMA7 CPOX COA7

Column: mcr-22-0635_supplementary_table_s3_suppst3.xlsx-X2-combined_raw_data-Gene_names
Caption: Proteomics MeT5A isogenics and MPM cell lines  Click here for additional data file
Genes (1964): MRPL18 ADAR TRAP1 CAV1 NDUFA8 PPID SQSTM1 CAPZB MRPL16 CTSB SLC25A3 TMX1 PTK2 PSMC6 PXMP2 NDUFS8 SNRPB2 MRPL11 RPL26L1 IPO5 SUCLG2 MRPL27 ALB NCAPG CCDC124 IK SRI TACO1 MMP14 MRPL9 PHPT1 MGST1 MTHFD1 UACA PFN1 TPD52 KHSRP PSMB3 HSP90AA1 TIMM8B SRP9 PDPR PRKCSH CTNNB1 PCM1 FKBP4 SMS SON ANXA5 LEMD2 GAA PAFAH1B3 SMCHD1 TUBB8 MRPL4 LAMTOR4 RELCH SRP68 MRPS16 TOP1 PDIA3 SLC25A1 CCT2 RPS4X NTPCR RTN3 PALM2AKAP2 LAMP2 RPL7 NACA LAMP1 FAM50A DDX17 TUBB4A MATR3 CILP2 NDUFB9 MYADM RHOG SRRM2 CYGB PLVAP SLK ATP5F1B POP7 RBM3 HNRNPA2B1 SERPINB6 PTPN12 SND1 NUP214 SAMM50 MTAP DDX39B XRN2 FUS AK4 PLOD3 ACOT9 LIG3 MOGS OGDH SARNP CMPK1 ANXA6 FERMT2 WASHC5 UBE2I HP1BP3 PTPN1 UBA2 CTTN SNU13 ARF6 RRAS HSD17B10 LYPLAL1 NAA15 CPNE7 HCFC1 COPB1 PRDX5 BCL2L1 PELP1 CLUH EIF2B1 PSMC1 MRPS24 DNAJC8 ACYP1 LMAN1 PSPH PTBP1 GPX1 S100A2 VPS35 IDH1 CALD1 EIF3M RPN1 TOMM22 CLTA PCLAF PTGES2 EXOSC3 MRPL10 CBR3 SPCS3 PSMB4 MAFF EXOSC6 PAICS FARSB MYO1C UBE2S SUPT16H CBR1 CLTB CTPS1 DSTN NIF3L1 HSPB1 CISD1 ESYT2 PPP6C IAH1 SORD KHDRBS1 LAS1L PTGES3 IMP3 CD9 FKBP5 TUBB4B SRP14 TLN1 GMPPB TMED10 RPP14 SFXN1 GBE1 APOE DDX10 ARFGAP1 PPP2R1A RPA1 TPM4 AP2M1 TFRC AIP NDUFA7 RAD23B MCM7 MAP1S PDXP SLC1A5 TUFM TMPO LRRFIP1 CSRP1 CNOT1 RPL29 TRMT61A NDUFA3 EWSR1 MAT2A PTRHD1 CDCP1 RPL23 SNAP29 PSME3 UBXN7 KPNA2 RPL11 ALDH1A3 SRRT FIS1 MRPS18A COL1A1 ZNF706 EMC2 RBM8A RPS9 PGM2 CDC42BPA VDAC2 EIF5 MRPL58 TAF15 PTTG1IP MSN APOL2 SCRIB ECHS1 XTBD1 NDUFA12 DNM1L MRPL20 HSPH1 PFKL PEA15 NOL11 HINT1 OGA EMD MBOAT7 DLG1 USP39 ACAT1 CKAP2 EIF3G H3-7 IDH3A RPL13 DAP3 PSPC1 MSH2 ARPC5L RPRD1B S100A6 IVD MAD2L1 CPS1 TUBB NUP155 HADH TMEM263 HK2 PFN2 MLEC HDHD5 APOB KARS1 UBL5 PXDN AGPS CKB EDC4 PAPSS2 CDK5 MAOA AP3D1 EFTUD2 TTI1 MIF PTPMT1 CCDC9 DHX16 ACSL3 NAMPT GSR PRKRA YWHAQ RHOA MAGT1 ANKHD1 TOMM7 PMPCA RAB3B ACTR3 UBE2M EIF4E MACROH2A1 CCT6A SUPT4H1 CS EIF2B5 ARF5 PTMA PDHB NOP58 GLTP SRPRB COPS6 SCARB2 TXLNA C8orf82 CSTF3 DRG2 TOR1AIP2 XPO7 PDXK RPL38 SRP72 GALK1 EIF3E RPL6 PSMD13 CBFB KPNA1 RBM12 NDUFB6 TGM2 PPM1G HIP1R CHMP5 SMARCA4 G3BP1 NIPSNAP1 TOMM34 STRAP SKIC8 TMEM43 ACTG1 NUP205 LMNB1 PRDX6 CORO1C SFPQ TIMM44 MRPS23 NAA25 MRPS2 KATNAL2 SMARCC2 RPL28 ABCF2 IPO9 AP1B1 SEC63 SRSF6 LARP1 FN3KRP ADNP CPSF6 INCENP RBP4 EIF2S1 BCAT2 CDC37 ELAVL1 CRKL PYGB PSMD4 IDH2 COX4I1 TPM2 RPL24 CCT4 EIF4B RAB3GAP1 MYL6 SNX24 DAD1 ELOB MCM4 PRRC1 GLRX3 CEP63 FKBP11 SSRP1 RPL7L1 WDR5 SUPT5H MRPL48 GSS NEK9 SCAMP2 HNRNPDL SLC25A10 H1-0 GAPDH HNRNPA0 CRK FLII C12orf57 GANAB NDUFAF3 CKAP4 EMC6 BCL2L13 NDUFA2 RPL27 H1-3 NEMF NSUN2 S100A16 LRPPRC CNOT9 ANP32E MACF1 YWHAZ RRM2 U2AF2 NQO2 HIBADH COA7 NUBPL IL18 TAGLN EIF3A BCCIP ESD CNP EXOSC1 PAFAH1B2 ILF2 IDH3B PPP1R7 RPS6 GTPBP4 TBCB PNN DLGAP5 ABHD14B TPRKB MRPL28 NPLOC4 RPS20 ACTR2 PRRC2C ABCG2 LSM5 TXN RALY VIM TGFB1I1 SLC35A4 IARS1 CHD4 SAR1A SF3B3 PRPF3 CAP1 PNP SURF4 DHX30 MKKS SHMT2 PYCR1 YWHAB GCLM ABHD12 EIF3K ADISSP SFRP1 ROMO1 VTA1 SCYL2 GADD45GIP1 MTHFS ASCC1 PCBP1 NPM3 KRT1 ACIN1 PSMB7 PRDX4 FN1 POLR2B NELFB MED1 DNAJB1 HMGB1 PSMC5 DIAPH1 TXNDC17 EXOC6B PSME1 PSMA3 PHF5A TPM1 HNRNPR IGF2R KRT9 SDHD ELMOD2 NSF EIF3L EIF3J TWF1 TAX1BP3 CBX3 TCERG1 CAND1 FHOD1 RO60 ALDH7A1 TIMM9 RPS3A H4C1 ACOT13 RPL9 STUB1 LPP MDK PGP RRAS2 AP2A1 VDAC3 TXNDC12 BANF1 SERPINB9 SCCPDH PYCR2 TTC9C GTPBP1 ATP5PB HNRNPAB DDX24 PWP2 MRPL3 SRSF9 PRPF19 BCLAF1 ENO1 FTH1 RAB21 PDCD5 CISD2 OGT LIMS1 BTF3 EPHA2 DDX18 DDX23 ARPC1B PRKAR2A MTREX NAXE LSM7 POP1 CROCC PSMC4 MAPK1 LGALS1 MCAM TTC1 RPS7 LAMC1 IMPDH2 PCBD1 RPL10 SRSF2 EXOSC10 PSMD11 RPS8 GNG12 DSP CDC42 DARS1 ACO1 QSOX2 CHERP TNPO3 REEP5 ISG15 FCGR1A BTF3L4 LGALS3 MRPL15 EFHD2 GINS4 KIF11 GOLGB1 PA2G4 S100A10 MRPL22 UGP2 HINT2 PRPS1 ATP6V1E1 TPD52L2 ARL8B PPP4R1 FASTKD4 RIF1 CBX5 PHB1 LYPLA1 PLOD2 ABCF1 CHRAC1 KRT8 YKT6 PSMD9 NASP FUBP1 H1-5 ABCE1 EPS8L2 COTL1 ACSF2 PKM GSTO1 DYNLL2 SRSF1 RACGAP1 RDH11 CKAP5 PSMA4 MCM5 COMMD9 CTSD NUDT16L1 HNRNPK RNF214 STT3A NANS RPL35 HNRNPD AIMP2 IMMT ATP1B3 NUBP2 PFAS UMPS UQCRC2 CPPED1 PUF60 ACO2 SART1 ASS1 SAE1 KRT18 RPL7A POLR2G FANCI HGS RAB7A OSTF1 PSAP ECH1 ACADM RAB1A H1-10 GFPT1 MYO1B FLNB RANBP2 EGFR DSG2 PRPSAP2 WNK1 SNRPC ARCN1 COPG1 ACLY CHAMP1 ANP32A COPS2 DENR S100A11 NDUFA9 GNL3 TARS1 NIPSNAP2 RPL36 PSMD2 LIMCH1 PDCD2L IQGAP2 CTSA ACTN1 PDHA1 SSBP1 NT5C2 TRA2B OGFR COPS8 ACAT2 ARFRP1 HNRNPUL1 INF2 VPS25 COL4A2 PSMD14 ANXA7 NOC3L CIMIP2C URB2 SYPL1 PSME2 SMC3 XPNPEP1 XRN1 MRPL49 NDUFB8 RPS28 TOMM40 FKBP15 RPRD2 RAB5C SGTA SLC25A4 TRNT1 TNPO1 MAP2K1 UBE2T ADRM1 RPS29 RAB5B PPA1 UCK2 MDH1 CMC1 HMMR GSTP1 CAPNS1 MYH10 PPIH MRTO4 RBM25 KRT2 RANBP1 SRSF3 UQCRB RPL35A PITRM1 ERH PCNP LARS1 FAHD2A IGF2BP3 RNPEP UFC1 RPS25 ATP5MK GSTM3 MCRIP2 SSB IER3IP1 ELMOD1 ACTN4 PPP1CC LSM1 HDDC3 DYNLT1 CCT7 TMOD3 FAHD1 SDR39U1 RAB8A WDR18 STMN2 MRPL53 CNN3 CRIP2 REXO2 ZRANB3 TUBB6 FAM162A PSMG2 RPS12 RPL19 BAD RPL4 EPHX1 EZR LMNB2 PARP1 SCRN1 SERPINH1 GLOD4 TNFAIP2 LIG1 CLIC1 CENPF MTHFD2 NUP88 CCT3 ARPC3 ATP6V1G1 SLC2A1 AHCY TMCO1 MT-CO2 TSNAX PRMT1 EEF1G SEC22B USP5 IPO4 ZDHHC7 NIBAN2 MTPN VDAC1 CDC5L GMPS SERPINA7 CARS1 DTYMK POLE3 PMPCB FBLL1 CD2AP MRPL38 CFL1 MYH9 TIGAR CYB5A DYNLL1 CIRBP CAPZA2 GATD3 RBM39 SF3B2 PEDS1 CCT5 ELOVL1 NTMT1 PLAA MRPL14 HLTF TAGLN2 DDX1 CARM1 NDUFA6 CZIB GCN1 SPAG9 FLYWCH2 HPRT1 PPP2R5D GNAS DDX42 FNBP1L RHEB ACTB NQO1 DNAJA1 PLEC VKORC1 GTF2I TTN UFD1 KMT2A GRWD1 SNX6 CENPV PTMS PFKM GYS1 GFM1 COPB2 BASP1 DNAH1 EIF4A2 TSFM SF3A3 PPIF ABCD3 GPS1 RPL27A DPYSL2 DHPS SEPHS1 PPIL1 BZW2 RACK1 AHCTF1 RPS21 DHX15 PARP6 MROH1 TOMM70 CHCHD3 TFAM CSTB NDUFV2 PGAM5 TSPAN10 RTN4 TMED5 DRAP1 HSPA4 BICD2 ATIC PEBP1 SLC25A24 COMT DCUN1D1 SYNGR1 CNPY3 DDX6 CFL2 LDHA RAVER1 MEST KPNB1 MRPL46 BAG6 FAF2 FBXO2 LMNA SEC61B PSMD3 MYH7B GUK1 RAB34 TMEM70 CEP290 RAB13 CHORDC1 USO1 UQCRC1 RPLP1 NAPA PDLIM1 CEP250 PTRH2 QNG1 EIF4A1 ANKRD26 ATXN10 RPS15 PDCD10 POFUT1 APRT PODXL NUDC PARG PYGL ALDH16A1 OTUB1 NME3 CFAP20 EIF3I LGALS3BP RAB35 ETF1 LRRC47 PGK1 SSR1 BRIX1 MRPS27 PRDX2 RAD50 ESYT1 ITGAV PSMD7 MSH6 COQ7 SEC31A OLA1 MGST3 ALDH2 PSIP1 VAPA AFG2A AAMDC PNPLA7 FEN1 PRPF38A DKC1 STOML2 TBL3 USP14 SNRPD2 MESD COIL PLIN3 DNAJA2 PDIA4 RALB MT-ATP8 GDI2 TBL2 DIMT1 TUBGCP2 STAU1 HDGFL2 MPST EEF1D PDLIM2 IPO7 FLT1 BRK1 PURB NUP188 ARPC2 DLD DNAJC19 TRAPPC3 PDAP1 HMBS LETM1 BOLA2 CAPZA1 NUDCD2 SOD2 HMGA1 RNF114 NSFL1C MELTF RPS5 YWHAE BAG2 TPR ANXA1 SMC4 NAGK FNTA SNRPD3 RALA CSE1L DDX39A NOP2 LAMA5 DNM1 CAVIN1 NAT10 NHERF1 NDUFS6 EPPK1 MRPS35 CYB5B GDI1 LYRM7 GATD1 DARS2 MVP JPT1 PIK3C3 GSDMD ITGA5 MRPS7 MTA2 SRSF7 GTF2A2 CARHSP1 FBLN2 NMT1 IARS2 AP2B1 RUVBL1 MTHFD1L EEF1A2 THADA UBXN1 TRIP13 NIT1 P3H1 MYOF SNRNP200 LARP4 PSMD6 PICALM ACTBL2 HNRNPH3 DYNC1I2 COPS7B RCC1 OSBPL8 MRPS14 RCC2 COX6B1 DKK1 XPO1 SERPINB1 NIP7 CAB39 COPE RPL3 ARHGDIA RPS23 XRCC6 EIF3B ARHGEF2 DAZAP1 PSMA5 HSPA5 SDHA GPI GART YWHAH TP53BP1 TPP2 HSDL2 PSMF1 TPI1 DCXR RTTN TBCA DDX54 ARF4 GMPR2 PEX11B MAP1B XRCC1 EXOSC8 HSPD1 PTK7 ENAH TCP1 IMPA1 PCK2 DCTPP1 GEMIN5 KLC1 CYRIB PARK7 SH3BGRL3 THOP1 BCAR1 PLP2 TASOR2 NEDD4 GMFB PPIA PRAF2 PAFAH1B1 RAN LSM12 SEC24A EIF2S2 UBE2O PFKP PHGDH MCM6 EPRS1 GFUS EXOC4 HMGB2 DDX21 PSMB1 PFDN2 NR2C2AP RTCB NOL7 HYOU1 NIPSNAP3A RPL32 ACOT7 VBP1 UPF1 HUWE1 EEF1B2 IQGAP1 MRPL43 AIMP1 DDX50 BLVRA RNH1 SLC25A11 EIF3H ATP5F1C PPIB GOT2 IRF3 MRPL40 NPM1 PCID2 RPS11 ITPA GNB1 AKR1A1 CD44 XRCC5 LAMTOR2 NUDT5 PSMB5 TIMM13 ACTL6A PPP1R13L WDR1 GSTK1 P4HB EXOSC9 TRIM28 CIAPIN1 COPZ1 HSP90AB1 SEC24C EEA1 OAT PYCR3 TUSC2 CYC1 CACYBP CTSZ GSTM1 HADHA CSDE1 NIT2 ALYREF DYNC1H1 CAST DERA NDUFB4 NDUFS3 ERP44 PPAT ICAM1 NME1 SERBP1 SMC2 PRPF8 DRG1 RPS3 H1-2 EMC1 GNB2 RPL5 RFC1 NXN DDX47 RPL15 FLOT2 ERO1A MRPS5 SRA1 SLC39A7 MRPL34 HNRNPF SPTBN1 SLC25A6 ELP1 MDC1 PRDX3 NOP56 TIPRL EBP DNAH5 POFUT2 CAPN1 ROCK2 DUT KPNA4 RPL18 DPCD CISD3 COX20 EIF4G1 NCBP3 CHMP4B CRYZ TMEM11 MCM3 CDK2 XPO5 PGRMC2 TOR1AIP1 NCAPD2 CHTOP DBI NDUFS1 SEC11A CPSF1 PDLIM5 OSTC ATG3 RBX1 ALDOA STX7 NOP10 MAT2B NOSIP EXOSC4 SLIRP SBDS RFC2 COX5B CLEC3B EIF4A3 CNPY2 DLST EIF4G2 XPO6 DNAJC9 UCHL1 PSMD8 PGAM1 MPRIP RPP30 RAI14 TWF2 THUMPD1 DDAH1 P4HA2 NDUFA5 OCIAD1 TKT NUP153 MAP7D1 RPL12 HNRNPM AKAP12 TPM3 CHP1 TEX10 TOP2A MRPL41 GET3 SPTAN1 ATP5PD ZC3H14 SCP2 TMEM230 BROX CLIC3 NDUFB10 RPN2 MYDGF PSMC3 TSEN34 TRMT112 SHMT1 DBNL PABPC4 CCT8 MRPS6 DCUN1D5 DST VKORC1L1 AARS1 EIF3D RRP9 UQCC1 STX12 NOP16 LMO7 CHCHD2 ETFB TPX2 ATP1A1 UBAP2 PSMB8 IPO11 DHX9 RPS24 RBM14 RPL8 SYNE2 NOLC1 MIX23 BLMH CAPG SYNCRIP PGM1 PCMT1 RPS15A ALDH1B1 ADK CLNS1A UBE4A SUGT1 DEK RLF DDB1 YARS1 EDF1 NPEPPS DDX3X CAD RRP12 P4HA1 LSM4 PPIE TCHH COX6C DPP9 AK2 MT-ATP6 ADH5 THRAP3 MAPRE1 HNRNPU METTL1 EIF5B KIF21B MYL9 CLTC FASN FSCN1 AP3B1 CTNNA2 VCP AASDHPPT FAM32A UBA1 ANKFY1 SPCS2 MYO1E COPA SAFB LSM3 MRPS28 MANF NDUFS7 KDM1A DUSP23 EMG1 FTSJ3 SNX3 ATP5ME MCTS1 PPP6R3 RPLP2 DNPEP BSG PSMB2 LYRM4 EXOSC5 EIF6 CTNNA1 MMAB ASNS DDOST PABPC1 UAP1 CCAR2 PFDN1 CPOX WDHD1 CNBP UQCRQ APEH SERPINE1 MAP2K2 EIF3F ELOC CLIC4 NONO DCTN2 SDC4 GTF2F2 TP53RK VPS29 NTRK3 SNRPA1 UXT RRBP1 RPS27 FTL THOC2 DNPH1 TXNDC5 IGF2BP2 ITGAM NGDN PSMG1 GOT1 APEX1 COXFA4 CAPRIN1 IDE USP10 ITGB6 FKBP3 PPP1CB COL12A1 PDS5B TAGLN3 VAMP7 UBE2V2 UBA3 CPSF3 PDS5A NDUFB3 DDAH2 HSPE1 TYMS S100A13 MRPL13 ARL1 THEM6 HTRA1 SF3B6 PLCG1 TMEM256 SNRPF IFT27 HSPA9 PVR ERP29 GNAI2 HMOX2 FLOT1 NUTF2 LASP1 PITPNB PRKDC MRPL19 RPS2 UBA6 STMN1 SEC13 TMEM33 RIN1 AP1S1 CYB5R3 DDX27 RPL10A PSMA7 UTRN TMEM126A BPNT1 HSPA8 SYMPK MTFP1 POLR2C ATP5MF-PTCD1 MRI1 KIF5B CMSS1 NDUFB1 MYCBP RPS18 FLNC MARCKSL1 KPNA6 MRPL17 MRPS10 PPP1R12A HNRNPC POLE4 PGM3 PSMC2 COPG2 RRM1 RPA3 RFC5 ATG7 ITPRIPL1 NUP93 RNF20 DPM3 SNRPE STIP1 PGD FKBP2 HIGD1A STOM UBAP2L EEF2 APMAP DUSP3 PIN1 CUTA PABPN1 BLVRB MMUT PHB2 VAMP8 TOP2B ARPC5 FHL2 GRPEL1 AKR7A2 UGDH WARS1 UBE2K FGF2 ARAP1 PLS3 PGLS RAB18 OPA1 TMED9 PDLIM4 TRAPPC5 HK1 NDRG1 RPS14 NNMT MRPL21 HMGB3 RPL30 ZW10 CNN2 DCTN3 SDCBP MRPS34 SF3B5 ANXA4 GGCT RAB24 CDKN2A VPS28 UROD G3BP2 SEC23IP RFC4 SLC16A3 PLOD1 PRKAR1A FH ERGIC1 RTRAF CDK4 UFM1 AHNAK2 PRDX1 MYG1 MRPL32 ENY2 EIF4H NRBP1 CUL4B SUPT6H CTNND1 CHMP6 TPT1 DIABLO RPL23A DECR1 ELAC2 SEC23A SLC25A5 QDPR BUD31 UGGT1 SEC62 MDH2 TXNL1 COX7A2L CSPG4 PSMD1 RPL22 YWHAG NCKAP1 PRPF6 EMC4 PBK NUP210 TMED2 SCO1 CD59 TALDO1 RPS13 MARCKS LONP1 MPG GGT5 C11orf98 FAU BID LRRC59 NAA50 MTX1 LIMA1 SPR POLD1 AP1G1 WDR77 INPPL1 NDUFA11 RPL14 PIN4 PPP1CA GNPDA1 LLGL1 NXF1 EPN3 U2SURP NUDT1 UQCC3 ADSL PDCD6 ARL8A VAT1 COPS3 FBL NUCLEOLIN ALDH18A1 PSMB6 BUB3 PSMA2 PNPT1 PEPD GLS ANP32B EXOSC2 DCTD ITGB4 ATP5PO CPNE1 HACD3 KRT7 HADHB SNRPA SRP19 DNAJC7 SSR4 RPL18A HSP90B1 UBE2C DNAJB11 CHMP4A PAWR DDX46 NRAS PLPBP ATXN2L L2HGDH TMTC3 GNPNAT1 HSD17B4 CYCS PTGES SUB1 NT5C ZNF326 ATP5MF POGZ LAMTOR1 DNAJC13 CANX GABARAPL2 AHSA1 SLTM POLR2E COL6A1 FAH RARS1 RPS19 PARVA HNRNPL MAP4 ITPR3 SF3A1 RAB10 KRT10 HIKESHI CD109 RPL34 HEATR1 LIN7C GRHPR RAB8B VCL XPOT GMPPA ARL3 TRIM23 SDHB PFDN5 RPL31 LDHB HNRNPA3 SOD1 SMIM5 THBS1 MLC1 HDGF TIMM50 GAMT NAP1L1 GSN DNM2 KTN1 ITGA3 EMC8 COX5A MCM2 FHL1 CCN1 ATP5MG PDIA6 BCAP31 SAP18 TMED4 UBR4 TXNRD1 FLNA RSL1D1 SDC1 NOL3 C1QBP PPME1 NUMA1 G6PD BZW1 SRP54 RPS4Y2 UBL4A CALR AKR1B10 AHNAK YTHDF3 ILF3 IFT25 VARS1 SEC24B PRPF40A AKR1B1 GPC1 SUCLG1 TMSB10 GBP7 HEBP1 YBX1 SNRPD1 MBD3 WDR82 NUDT21 H1-4 MAGED2 RPS27L MYBBP1A PCNA PLGRKT HMGCL PRPS2 PDLIM7 CTNNBL1 PRMT5 RPA2 ZYX SFXN3 RBIS RAB14 DPYSL3 HAGH TNS3 POLR2H SMC1A CAND2 DPP3 RSU1 CBX1 MRPL2 PAXX ATP5F1D SLC3A2 POR BAX HSPBP1 DDX5 MKI67 RUVBL2 AK1 DPY30 VASP ALCAM PBDC1 FARSA PTGR1 AIFM1 MRE11 CAPN2 RDX ANXA10 ITGB1 MRPL23 PSAT1 MRPL44 SART3 REEP6 GRB2 TES PSMG3 B2M RAE1 HSD17B12 TARDBP HDLBP INA CPAP DBN1 TK1 AXL ACP1 AK3 KGD4 PEF1 LACTB2 RFTN1 PSMA1 WDR43 RAB39A TRAPPC6B PTPRF SF3B1 GLO1 SNX12 LMAN2 TSN ACADVL ACAA2 TUBB3 NCBP1 ETFA SEC61G ABHD10 FANCD2 PSMA6 DPM1 HM13 NDUFA13 ATP5F1A SNRNP70 SMIM20 ALDOC LRP1 TCOF1 RPL21 TOMM20 TJP2 MYH14 VAPB BCAM NPC2 PDCD6IP APOO PGRMC1 DLAT RDH13 LSM2 ANLN ANXA3 TIMM10 BRI3BP PSMD12 TBCD ADD1 NARS1 TAF4 TMEM109 RANGAP1 SLC25A13 GPX4 SRM SF1 ZNRD2 MRPS12 AP3S1 SSR3 SFN PFDN6 COLGALT1 GIGYF2 LAP3
